Paper: PMC13540876
Gene lists read by software from the paper's tables and supplementary files (Rummagene). Names were converted to human gene symbols, whatever the organism studied; row order is not kept.

Column: 12859_2026_6527_MOESM1_ESM.docx-5-Marker_Gene
Genes (13): PVALB, NTNG2, FREM3, TRABD2A, CUX2, FABP7, KRT17, AQP4, HPCAL1, ADCYAP1, RORB, CCK, ENC1

Column: 12859_2026_6527_MOESM1_ESM.docx-8-Gene
Genes (10): GFAP, MOBP, PPP1R14A, SCGB2A2, CNP, TF, HBB, NPY, MAG, CLDN11
